Paper: PMC3827841
Source: Rummagene, which extracts columns of genes from supplementary tables. Genes are given as human symbols even where the study used another organism, and not in the table's order.

Column: 1471-2164-14-770-S1.xlsx-11-GeneSymbol
Caption: P. gingivalis, was identified by setting the threshold of log fold change (logFC) above |**1**  Additional file 1: Table S1List of differentially expressed genes in P. gingivalis treated samples  Click here for file
Genes (924): ABAT ABCA1 ABCA3 ABCA4 ABCA6 ABCA8 ABCC2 ABCC3 ABHD8 ABI3BP ABLIM3 ACKR3 ACSL3 ACTA2 ACTBL2 ACTG2 ACTN1 ACTN3 ACYP1 ADA ADAM19 ADAMTS1 ADAMTS10 ADAMTS14 ADAMTS4 ADAMTS5 ADAMTS6 ADAMTSL1 ADAMTSL4 ADD3 ADGRA2 ADGRG1 ADGRG6 ADH1A ADH1C ADHFE1 ADM ADORA2A ADORA2B ADRA1B AGT AHNAK2 AKAP13 AKR1B10 AKR1C1 ALDH1A1 ALDH3A2 ALDH6A1 ALPK2 AMOT AMOTL1 AMPD3 ANGPT1 ANGPT2 ANGPTL4 ANK1 ANKFY1 ANKRD13A ANKRD35 ANTXR2 ANXA10 ANXA3 AOX1 AP1S3 APC2 APOC1 APOE APOL6 AQP5 ARHGAP18 ARHGAP24 ARHGAP26 ARHGAP31 ARHGAP42 ARHGAP44 ARHGAP6 ARHGEF17 ARHGEF28 ARHGEF3 ARHGEF9 ARID5A ARID5B ARL4C ARMH1 ARNT2 ARRDC3 ARSI ARSL ART4 ASB2 ASPM ATAD2 ATF3 ATP10A ATP6V0E2 ATP8B1 ATXN1 AVPI1 B3GNT2 BAALC BAHCC1 BATF2 BCHE BDKRB1 BDKRB2 BDNF BEX1 BGN BHLHE40 BIRC3 BMAL2 BMF BMP1 BMP2 BNC2 BPGM BTG1 BTN2A2 C11orf87 C14orf132 C1QB C1QTNF5 C1RL C1orf167 C22orf15 C5 C5AR1 C5orf46 CA12 CA4 CACNG6 CALD1 CALHM2 CAMK1G CAND2 CARD16 CASP1 CAST CAVIN2 CBR3 CBX7 CCBE1 CCDC102B CCDC125 CCDC196 CCDC3 CCDC68 CCDC81 CCDC85B CCL1 CCL11 CCL7 CCN2 CCN4 CCN5 CCNO CCNYL1 CD200 CD302 CDCA2 CDCP1 CDH18 CDKN2B CDNF CDX1 CEBPD CELA2A CELA2B CELF2 CEMIP CENPN CEP70 CFAP206 CFAP251 CGNL1 CH25H CHD7 CHEK1 CHEK2 CHST11 CHST2 CHST3 CHST6 CHSY1 CHSY3 CISH CIT CITED2 CITED4 CLDN1 CLDN11 CLDN14 CLEC18B CLEC2B CLGN CLIC3 CLIP2 CLMP CMKLR2 CNGA1 CNIH3 CNN1 CNNM2 CNTN3 COL13A1 COL14A1 COL15A1 COL18A1 COL27A1 COL4A1 COL4A2 COL5A3 COL6A3 COL8A2 COLEC12 CPA4 CPED1 CRISPLD1 CRISPLD2 CROT CSF1R CSRNP1 CTHRC1 CTSC CTSK CTTNBP2 CX3CL1 CXCL8 CXXC5 CYB5A CYGB CYP2S1 CYTH3 DAAM2 DAB2IP DAND5 DBNDD2 DBP DCLK2 DDIT4L DEPTOR DGAT2 DGKE DHRS1 DHRS13 DHRS3 DIO2 DIRAS3 DISC1 DKK1 DOCK11 DOCK3 DOK5 DPF3 DPP4 DPT DPYD DPYSL3 DRAM1 DSEL DSP DTNA DTWD1 DTWD2 DYNC2H1 DZIP1L EBF1 EDNRA EDNRB EEIG2 EFNA1 EFNB1 EGR1 EGR3 EIF5A2 ELAPOR2 ELN EMILIN2 ENC1 ENOX1 ENPP2 EPHA2 EPHA5 EPHB2 EPHX2 EPSTI1 ERCC6 EREG ERRFI1 ESM1 ETS1 ETS2 ETV1 ETV6 EVI2A EVL EXOC6 F2RL1 FABP5 FAIM2 FAM111A FAM20A FAM221A FAXDC2 FBXO27 FGF1 FGF16 FGF5 FGF7 FGFR3 FHL2 FHL3 FIBIN FIG4 FLOT2 FLRT3 FMNL3 FMOD FNIP2 FOS FRAS1 FRMD5 FRMD8 FST FSTL3 FURIN FYCO1 FZD1 FZD4 FZD7 G0S2 GADD45A GADD45B GALM GAREM1 GAS1 GATA2 GBP1 GBP2 GCHFR GCNT1 GDF5 GEN1 GFOD1 GGT5 GHR GKAP1 GLIPR2 GLRB GLRX GMPR GNG11 GNG2 GPER1 GPM6B GPR39 GPRC5A GPRC5B GPRC5C GREM2 GSAP GSG1 GUCY1A1 GUCY1A2 GUCY1B1 GULP1 GYG2 HAS2 HBEGF HECW2 HES1 HES4 HES5 HEY1 HEY2 HEYL HHIP HIC1 HIGD1B HJURP HMGA1 HMGA2 HOXA5 HOXA7 HS6ST3 HSBP1L1 HSD17B6 HSD17B8 HSD3B7 HSPA2 HSPA4L HTR2B HTRA3 ID1 ID2 ID3 ID4 IER3 IFIT1 IFNE IFNGR1 IGF2 IGFBP5 IKZF2 IL17B IL17RD IL18R1 IL18RAP IL1A IL21R IL33R IL34 IL7 INHBA INPP5D IRAK1BP1 ISG20 ISYNA1 ITGA1 ITGA11 ITGA2 ITGA6 ITGB3 ITGB8 JADE2 JAG1 JPH2 JUNB KANK1 KBTBD11 KBTBD3 KCNAB1 KCNE4 KCNIP3 KCNJ2 KCNJ8 KCNK2 KCNMA1 KCNN3 KCTD8 KDM8 KIAA1755 KIF18A KLF10 KLF15 KLF4 KLF9 KLHDC9 KRR1 KRT18 KRT19 KRT7 KRTAP1-5 KSR1 LACC1 LAMB3 LDB2 LGMN LGR4 LIMD2 LIMK2 LIMS1 LIPC LIPG LIPH LMCD1 LMO2 LMO3 LONRF2 LOXL3 LOXL4 LPAR1 LRIG3 LRRC15 LRRC32 LRRC75A LRRC8C LRRC8D LRRK2 LRRN3 LSP1 LZTS1 MAFK MAL2 MALL MAN1A1 MAN1C1 MANSC1 MAP2 MAP3K8 MASP1 MAZ MBP MC4R MCAM MCOLN2 MEGF6 MEIS1 MESP1 MET METTL27 MEX3B MGARP MICALL2 MITF MLPH MLXIP MPRIP MRAP2 MROH8 MRTFB MT1B MT1E MT1F MT1G MT1H MT1HL1 MT1M MT1X MT2A MTSS1 MYB MYBL1 MYH10 MYH9 MYLK2 MYO15A MYOZ2 NABP1 NAMPT NAV1 NCEH1 NCKAP5 NES NET1 NEURL1B NFE2L3 NFKBIZ NGEF NGFR NHERF1 NHERF2 NHS NIPAL3 NKAIN4 NLGN1 NME5 NMT2 NMU NOD1 NOTCH1 NOTCH3 NOTCH4 NOX4 NPAS2 NPR3 NPTX1 NPTXR NR3C1 NREP NSD2 NT5DC1 NT5DC2 NT5E NXPE2 OCIAD2 OGFRL1 OLFM2 OLFML2A OLFML2B OSBPL8 OXTR PAG1 PALM2AKAP2 PARD3 PARD6A PC PCDH18 PCDHGC3 PCSK1 PCSK6 PDE1C PDE3A PDE4B PDGFA PDGFD PDGFRA PDGFRB PDLIM3 PDZRN3 PER3 PF4 PGBD3 PGGHG PGM2L1 PGPEP1 PHLDA1 PHLDB1 PHOSPHO2 PIK3R1 PIM2 PIP PITPNC1 PKIA PKNOX2 PKP3 PLAAT3 PLAT PLAU PLCE1 PLD1 PLD6 PLEKHA6 PLEKHG2 PLEKHG3 PLEKHG4 PLPP1 PLPP4 PLPPR4 PLSCR4 PLXDC1 PLXDC2 PLXND1 PM20D2 PMEPA1 PML PNMA8A PODXL POPDC1 PPARGC1B PPIP5K1 PPL PPP1R14C PPP1R3B PPP2R2D PPP4R4 PREB PRIM2 PRKAB2 PRKCA PRKG1 PRMT2IP PRNP PRR15 PRR16 PRR5 PRR5L PRRT2 PRRT3 PRSS2 PRSS3 PRSS35 PRUNE2 PSEN2 PTGER4 PTGFR PTGIS PTH1R PTK2 PTX3 PYROXD2 RAC2 RADIL RALGPS2 RAMP1 RASD1 RASSF2 RASSF5 RASSF7 RBM47 RDH10 RDH5 RECK RFLNA RFLNB RGCC RGN RGS17 RGS2 RGS4 RGS7BP RHBDF2 RHOJ RHOU RILP RIMBP3 RIN3 RIPK4 RIPOR3 RMI2 RNF112 RNF121 RNF122 RNF144A RNF152 RPSA RTKN2 RTL3 S100A3 S1PR1 S1PR5 SALL2 SAMD3 SAMD5 SASH1 SAT1 SCARA3 SCG2 SCML1 SCN9A SDC2 SDC4 SEMA3A SEMA3C SEMA3D SEMA3G SEMA4C SEMA5B SERAC1 SERINC5 SERPINA3 SERPINB2 SERTAD2 SFR1 SFRP1 SGCD SGPL1 SH3BGRL2 SH3D19 SH3PXD2A SHC4 SHROOM3 SKA1 SLC14A1 SLC15A4 SLC16A12 SLC16A4 SLC16A7 SLC16A9 SLC17A9 SLC1A1 SLC1A2 SLC1A4 SLC20A1 SLC23A2 SLC25A23 SLC25A40 SLC29A1 SLC2A1 SLC30A3 SLC35F3 SLC39A8 SLC40A1 SLC43A3 SLC48A1 SLC6A6 SLC7A14 SLC7A2 SLC7A4 SLC7A8 SLC9A9 SLCO2A1 SLITRK4 SMAD3 SMC6 SMIM43 SNAI1 SNAI2 SNCA SNTB1 SOCS3 SOD2 SORBS2 SOST SOX4 SOX9 SPARCL1 SPATS2L SPC24 SPHK1 SPOCD1 SPON2 SPP1 SPRY1 SPTLC3 SSTR1 ST3GAL2 ST3GAL6 STAR STAU2 STC1 STC2 STEAP1 STEAP2 STEAP3 STK17A STMN1 STON1 STON1-GTF2A1L STRA6 STRIP2 SUCNR1 SULF2 SULT1B1 SULT1E1 SUMF2 SUSD2 SVEP1 SYBU SYNPO2 TACC2 TAGLN2 TBC1D2B TBX2 TCAIM TCEA3 TCP11L2 TDO2 TENT5B TES TGFB1 TGFB3 TGFBI TGFBR1 TGFBR2 TGFBR3 TGM2 THBD THSD4 THY1 TIMP3 TIPARP TLE4 TM4SF1 TM7SF2 TMC4 TMEFF2 TMEM100 TMEM106C TMEM119 TMEM130 TMEM132B TMEM158 TMEM192 TMEM200A TMEM204 TMEM217 TMEM25 TMEM38A TMEM45A TMT1A TMTC1 TMTC2 TMTC4 TMX4 TNFAIP6 TNFAIP8 TNFRSF11B TNFRSF21 TNFRSF8 TNFSF13B TNFSF14 TNFSF4 TNFSF9 TNIK TNNC2 TNNT3 TNS1 TNXB TOR4A TP53TG3 TPK1 TPM1 TPST2 TPX2 TRAF5 TRIB1 TRIM2 TRIM5 TRIOBP TSHZ2 TSLP TSPAN11 TSPAN8 TSPAN9 TTYH2 TUFT1 TWSG1 TXNRD1 UACA UBASH3B UBXN2B UNC5B UPB1 UPP1 USP53 VASN VCAM1 VEGFC VIT VSIR VSTM4 VWA5A VWCE WNT2B WNT4 WNT5A WWC1 WWTR1 XAF1 XYLT1 YPEL4 ZDHHC23 ZEB2 ZFP1 ZMIZ2 ZNF365 ZNF395 ZNF423 ZNF469 ZNF697 ZNF93 ZSCAN16 ZSCAN31

Column: 1471-2164-14-770-S3.xlsx-Sheet1-Table_S2_Up-regulated_genes_in_AoSMCs_stimulated_by_P_gingivalis_with_a_positive_regulation_of_cell_proliferation
Caption: For the differentially expressed genes, we found that 28 up-regulated genes (Additional file **3**)  Additional file 3: Table S2Up-regulated genes in AoSMCs stimulated by P. gingivalis with a positive regulation of cell proliferation  Click here for file
Genes (28): ADA AGT ATF3 COL18A1 EFNB1 FGF1 FGFR3 HBEGF HES1 HEY2 ID4 IGF2 IL34 NGFR NOTCH1 NOTCH4 PDGFA PDGFRB PTH1R SCG2 SOX4 SPHK1 TBX2 TGFB1 TGFBR1 TGM2 TNFSF4 TRAF5

Column: 1471-2164-14-770-S4.xlsx-Sheet1-Table_S3_Down-regulated_genes_in_AoSMCs_stimulated_by_P_gingivalis_with_a_negative_regulation_of_cell_proliferation
Caption: were significantly related to the GO term of positive regulation of cell proliferation (GO: 000828**4**)  Additional file 4: Table S3Down-regulated genes in AoSMCs stimulated by P. gingivalis with a negative regulation of cell proliferation  Click here for file
Genes (21): ADAMTS1 ADM BDKRB2 BDNF BMP2 CCN5 CTTNBP2 CXCL8 EREG GAS1 IGFBP5 IL1A INPP5D KLF4 PML PRKCA SOD2 SSTR1 TGFBR2 TGFBR3 TNFRSF8
